Source: Rummagene, which extracts columns of genes from supplementary tables. Genes are given as human symbols even where the study used another organism, and not in the table's order.

Genes (650): TMEM243, SOD3, PTPRF, AIF1, GPR160, RPS6, CTSL, REXO2, TOP1, SPATS2L, SEM1, UNC13D, MSMO1, CTSE, HERPUD1, ZNF706, MYL6, DYNLRB1, PAM, MUC1, ATP5MK, CITED2, DAPK2, CYCS, NOP53, MFSD2A, RHOA, C11orf96, FLNA, ITGA3, SLPI, SPARC, PLEKHA1, RRAS, NPM1, ARHGEF26, SMIM30, RPL6, EIF5A, CAPG, SCD, MYH9, SEMA5A, PLA2G1B, LDHA, HLA-C, PABPC1, NDRG1, SMIM22, TMSB10, CD9, IRX3, MPST, PDPN, TRA2B, EPHX1, PTP4A1, HSPA8, YPEL3, CALM2, TSC22D3, PTPN13, ATP5F1B, EFEMP1, PAPSS1, MTRR, CLTB, TJP1, CAPNS1, NDNF, GJA1, RBM8A, CD99, SNRPF, JUNB, CXCL17, EIF3L, ALOX15B, CCND1, GSTA4, FABP4, MID1IP1, FAM107B, ATP5MJ, CCNI, H2AJ, RPL22L1, XBP1, SLC39A8, MRPS15, MYL9, LAPTM5, PLAC8, AGPAT2, COL12A1, MYO1C, CLIC5, ETS2, SDC1, TES, LDHB, TAGLN, UBL3, EFNA1, ACSL1, TRIR, KCNJ15, CAPN2, F3, OTULINL, TIMP2, HPCAL1, TSPAN13, SFN, SPRYD7, WSB1, DNAJB9, PRKCZ, MACROD2, LDLR, LGMN, SFTPB, RACK1, KTN1, IFI6, ZDHHC3, TAGLN2, SEC11C, SPRING1, CPB2, CXCL2, PLXNB2, HLA-DMA, SPTSSA, AFDN, CD52, SMAGP, MMP24OS, CGNL1, GTF2I, HSD17B11, GPRC5A, ABCA3, EIF4A1, SPINT1, DPYSL2, EPS8, RDX, RBMS3, AGR2, VSIG4, S100A10, SELENOS, NCOR2, CAVIN2, IRX2, RPL31, IL32, PSAP, TM7SF2, PID1, SNRPN, TANC2, LYZ, LPCAT1, QSOX1, INSIG1, CRIP2, TUBA1A, NCKAP5, BEX3, PMM1, AGER, SMIM26, RPS9, TPM3, ALCAM, TXNIP, ASRGL1, SAT2, ELF3, BNIP3L, MYH14, MLPH, CLIC3, CYBA, DRAM1, YWHAH, BTG1, GRN, SQOR, GPM6A, SP100, ATP5MC2, ITGB1, ATP5F1E, SERP1, BCAM, RPS15A, SSR3, LMO7, PCBD1, EPS8L2, S100A6, VAMP8, TMOD3, TRIB1, FOSB, APOE, NAPSA, PRXL2A, DHCR7, ITLN2, GGTLC1, CYSTM1, ATP5PB, RPLP0, COPS9, SCEL, LAMB3, KLK11, SLC1A1, DMBT1, JAK1, SELENOK, LAMP3, SAT1, RHOB, CUX1, SFTPD, RALBP1, STMN1, FADS3, ZFAND5, MYL12A, SOX4, APLP2, PPFIBP1, NRGN, ERG28, JUN, CST3, HOPX, GSN, EHD2, FXYD3, SF3B5, IDI1, ATP5PO, AK1, GOLT1A, PRMT2, TMEM97, CCDC107, PCYOX1, PON3, LEPROT, BEX2, CEACAM6, DENND3, SHTN1, TUBB6, TIPARP, PNRC1, HSPG2, BHLHE40, COL4A2, IGFBP7, GADD45G, PARP14, ACTB, MGLL, SNX30, ARF4, GPX1, RPL35A, SLC34A2, SLC25A6, CSF3R, CTNNA1, SCGB3A1, PHLDA2, IFT57, ATP5F1D, CD81, RPL11, ANXA2, MTHFS, CXCL16, CAV1, HSPA5, SPTAN1, CLDN18, ABCA1, RARRES2, RNF213, PERP, VIM, IER2, ALDH3B1, LAMB2, PLS3, PLEKHJ1, ATP6V0E1, APP, EMP2, SECISBP2L, DHRS7, WNK1, MT-ND5, PLAAT4, RPS3A, HLA-DRB5, TCIM, C3, DDAH2, EPCAM, S100A14, PIGR, ATP5MC3, KRT7, CA2, RAB27A, LLGL2, PEBP4, HCFC1R1, CRYAB, ATP5MC1, SNX25, SELENOF, MS4A15, CDK2AP2, ARHGAP5, CD44, IFITM2, COL4A3, N4BP1, CTSH, ETV1, TTN, ANKRD29, RHOBTB3, FDFT1, AQP4, DSTN, SQLE, ENO1, ATP5MG, SSR4, STARD10, ATP5F1A, PTTG1IP, AZGP1, C4BPA, IGFBP4, MAP4, SERTAD1, CD151, AREG, WFS1, LGALS1, CAVIN1, FNIP2, RPL23A, RNH1, FOS, TNS1, ACSL4, APOC1, TMEM258, EEF1D, AQP3, FDPS, CD55, RPL12, EEF1B2, C1orf116, SLC25A4, WIF1, RASGRF1, ASL, CADM1, TACSTD2, RGCC, CYB5A, ANOS1, LY6E, SFTPA1, TPM4, RPL23, RPL7A, DYNC1H1, CFLAR, CRIP1, RPS5, PGC, MSLN, SEMA3B, PPIB, ZNF385B, EIF3E, RPL18, SLC40A1, HES1, ISG15, ANK3, SELENOW, CDH1, SEC61G, FASN, ANP32E, ATP5MF, DYNC1I2, SERPING1, ATP5F1C, SYNE2, MPZL2, SELENOM, UTRN, CEBPD, CARHSP1, SPTBN1, RPS17, LGALSL, MCL1, HHIP, CGN, RNF145, MGST1, FN1, CST6, COL4A4, SDF2L1, TMSB4X, NFKBIA, RPS2, C2, FOLR1, RPS4X, ALDH3A2, CHI3L2, STARD7, HMGCS1, TALDO1, ARFGEF3, STX7, CCN2, ARPC5, KRT19, LGALS3BP, SRGN, LGALS3, SELENBP1, SRSF7, SLC25A5, CCNL1, MAGI3, SCNN1A, C16orf89, SOD2, ELOB, C1QC, MARCO, CD74, RPL5, TYROBP, RPL36A, ATP5ME, EEF2, RPL17, SPOCK2, GALNT5, FSTL3, RPL4, TPD52, KIF1C, SDR16C5, HLA-DPB1, C1orf21, RPS10, EGR1, RPL7, MYL12B, TMEM160, VEGFA, CAV2, PRDX1, TCEAL9, MYO1B, AGRN, RPS3, ATP5PD, ELAPOR2, ZFP36, SYNPO, AHNAK, AMD1, TSPO, LRRK2, DBI, GALE, MALL, LIMCH1, TMT1A, AKR1C3, NEXN, KDELR2, RABAC1, PARM1, QKI, HNRNPA1, CYBRD1, KIF22, MT-ND4L, CTSD, RPL10A, NEBL, FMO5, RAB32, RAB11FIP1, PNPLA2, ELOC, C1QB, C12orf57, CD36, SEC61B, RGS16, DUSP6, SELENOP, ALDOA, SERPINF2, ANXA3, SESTD1, HLA-DPA1, MT1X, EBP, ICAM1, SMDT1, LAMA3, ENSA, STEAP4, MTUS1, ERRFI1, FADS1, COL8A1, EHD1, IDS, DST, NEDD4L, C1orf198, PHACTR2, RBP1, TFPI, ATP5IF1, ADIRF, MAP7D1, FCER1G, SOCS3, HSPH1, PDE4D, TAX1BP3, SERPINA1, CD68, TPPP3, EPB41L5, RPL3, CFL2, FABP5, NAMPT, VSIG2, AKAP13, SUSD2, TLE5, ACTN4, SELENOH, RPSA, FMO2, CD47, GADD45B, IER3, ETV5, SFTPA2, GOLGA8B, GSPT1, IL18, ALOX5AP, ITPRID2, TUBB, ITM2B, MBIP, ABCA7, C1QA, CARD16, MAOA, SLC6A14, ALPL, ABLIM1, SERINC1, HMGN2, TSC22D1, DCXR, NUDT16, SGK1, CYP4B1, TNNC1, NPNT, B3GNT2, CRTAC1, TMEM50A, LAMP1, C19orf33, RPL29, SCNN1B, NFKBIZ, ATP5PF, FGGY, B2M, CTSZ, PAPSS2, PDXK, SLC22A31, AKAP9, WWC2, HLA-DQB1, NPC2, PLLP, RAB31, TIMP3, SDC4, RTKN2, ACTG1, SFTPC, ARAP2, NNMT, ACAT2, FARP1, MAP2, ANKRD1, S100A4, PDLIM2, POLR2C, CKS2, CHI3L1, SCGB3A2, SULT1A1, GGT1, GAS6, IFI27, DUSP1, TMEM41A
Column: NIHMS1988776-supplement-Table_S1.xlsx-at1_vs_at2-AT1s_vs_AT2s; NIHMS1988776-supplement-Table_S1.xlsx-at2_vs_at1-AT2s_vs_AT1s

Genes (493): TMEM243, LGALS3BP, RACK1, ATP5MC2, ALCAM, APOE, RAB31, MALL, PAPSS2, ZFP36, CRIP2, EMP2, ALDH3A2, NCOR2, SPOCK2, GDF15, PRSS8, HNRNPA1, CAV2, FN1, UNC13D, VAMP8, CLIC3, RNH1, STARD7, HLA-DRB5, SLC39A8, SFTPD, MAP4, RPL7, SEM1, SELENOF, IL32, SELENOK, IFI27, LIMCH1, NCKAP5, MLPH, CADM1, ERG28, RPL36A, CD47, HBEGF, UXS1, DRAM1, PHLDA2, MGST1, RAB11FIP1, C12orf57, SLPI, COPS9, ABCA7, ATP5MF, BTG1, C1orf198, SAT1, CEACAM6, KRT7, ARAP2, SEC11C, CAPG, ANKRD29, EIF4A1, CLTB, PCYOX1, CST6, RHOB, MAGI3, LMO7, SPTBN1, SFTPC, PTPRF, CD52, TSC22D3, HES1, SYNE2, TYROBP, TNS1, HMGN3, ATP5PB, RPL17, TACSTD2, CD9, MYL9, IRX2, PPFIBP1, SLC25A5, VSIG2, PLAAT4, PRDX1, ITM2B, SDC1, SELENOM, APLP2, CYBRD1, NUCB2, COL8A1, JUN, COL12A1, ITPRID2, LAMB2, NNMT, AREG, MMP24OS, NPNT, ITGA3, MYH9, APOC1, SERPING1, GSTA1, KRT19, ATP5F1E, NPM1, ALDOA, TAX1BP3, CTSE, RBP1, AGER, AIF1, MYO1B, RPL6, ANXA3, TCEAL9, SHTN1, SFTPA1, VIM, RPL3, WNK1, ATP5PF, JUNB, EPCAM, PLAC8, TSPAN1, ABCA1, FLNA, ATP5IF1, SCD, GGT1, TSPO, FOS, MRPL14, ATP5PO, CEBPD, ELF3, RPL4, FADS3, YWHAH, MYH14, RBMS3, SMIM26, NEDD9, MAP2, EPS8, VEGFA, GOLGA8B, LDHB, LAMA3, IDI1, RTRAF, PLEKHA1, PIGR, IER2, UBL3, SOD2, CYP4B1, ATP1B3, UTRN, RPLP0, PLEKHJ1, ADIRF, C1QB, CCNL1, HERPUD1, FCER1G, SOCS3, SCNN1B, COL4A2, C1orf116, LLGL2, SPARC, CLU, S100A14, RHOA, NANS, TCIM, AGRN, DENND3, CLDN3, PRKCZ, SSR4, NEDD4L, CST3, ACAT2, TAGLN2, INSIG1, PGC, CFLAR, TGFBR2, NEBL, SP100, DCXR, CTSZ, EPB41L5, LGALS3, SFTA2, TFPI, LEPROT, TMSB10, CD151, ITGB1, WWC2, GLS, CAVIN2, ITLN2, TPM4, FGGY, NPC2, GPRC5A, EPS8L2, SYNPO, FAM107B, TJP1, AFDN, TSPAN4, C2, NFKBIA, EIF3E, GPM6A, GAS6, PLS3, MSLN, EFEMP1, IFI6, NDNF, ATP5PD, CYSTM1, EFNA1, CAV1, DST, AQP1, B2M, DSTN, SELENOS, COL4A3, RABAC1, PTPN1, FABP4, RPS4X, PDLIM2, TIMP2, ACTN4, CDH1, MAP7D1, HSPG2, LAMP3, TNFRSF12A, CGN, PAM, SDR16C5, STEAP4, MT-ND4L, MGLL, CAPN2, WFS1, OTULINL, RGS16, XBP1, FABP5, N4BP1, KIF1C, CGNL1, PLLP, TAGLN, CYB5A, TUBB6, RTKN2, AGR3, LGALS1, SPRYD7, NIBAN2, SERPINF1, RPL10A, SUSD2, SCEL, PLXNB2, RNASE1, TRA2B, CD68, PTP4A1, SELENOP, AK1, MT-ND5, CLIC5, FDFT1, MSMO1, MYL12A, RPS6, JAK1, CD81, TNNC1, GADD45G, LRRK2, GJA1, SCGB3A1, GSN, RHOBTB3, HSPA8, C19orf33, DYNC1H1, SULT1A1, BCAM, FXYD3, WFDC2, RGCC, ICAM1, RPS17, CXCL8, RRAS, QKI, SDC4, MARCO, HHIP, EPHX1, TSPAN13, MYL6, MT2A, MID1IP1, FSTL3, WIF1, ACTG1, CARD16, HMGCS1, FARP1, IGFBP7, PHACTR2, PDPN, LYZ, SERPINA1, MYO1C, CTSH, SFTPA2, CCN2, EHF, MUC1, ETS2, NRGN, ANOS1, GPX1, CRIP1, EHD2, SBDS, S100A4, AQP3, SLC34A2, VSIG4, TSC22D1, CTSL, SCGB1A1, ATP5MJ, SEC61B, ATP5MC3, RARRES2, CA2, TPM3, GALNT5, FASN, GRN, SLC25A6, LAMP1, DPYSL2, SELENOH, TMEM63B, IRX3, HLA-C, DUSP6, NDRG1, CUX1, DYNC1I2, FDPS, DAPK2, SMIM22, TES, SEC61G, GNAQ, AGR2, EHD1, NR4A1, CAPS, BPIFB1, TRIB1, EEF1B2, DBI, EGR1, MT1X, TIMP3, SQLE, ARHGAP5, PARP14, SERINC1, CLDN18, ARFGEF3, SESTD1, DYNLRB1, ABLIM1, ALOX5AP, LAMB3, TMOD3, PLA2G1B, ATP5MG, SEMA3B, CRYAB, ATP5ME, SLC40A1, CCND1, LY6E, NEXN, ARPC5, PDXK, IL18, MSN, MGP, CXCL2, HOPX, ELOB, REXO2, HCFC1R1, SLC22A31, AQP4, CXCL1, RDX, S100A6, CCDC107, MS4A15, GGTLC1, C1QC, ABCA3, ATP5MK, CD55, ATP5F1B, RPL23A, CFL2, C3, C1QA, PTTG1IP, SELENOW, SPRING1, ANXA2, FOLR1, CTSD, PABPC1, ALPL, LCN2, CAVIN1, RAB32, RPS5, ANKRD1, C11orf96, CAPNS1, SERP1, TMEM160, ATP5F1C, SPINT1, SEMA5A, TRIR, NFKBIZ, SLC1A1, COL4A4, ELOC, RPS2, MFSD2A, ATP5MC1, HPCAL1, FOSB, RPS9, AHNAK, SPTAN1, TMSB4X, YPEL3, C16orf89, NOP53, ATP5F1A, EIF5A, BEX3, ATP5F1D, SCGB3A2, ACTB, CTNNA1, TPPP3, ALDH1A1, S100A10, ARHGEF26, MYL12B, CXCL17
Column: NIHMS1988776-supplement-Table_S1.xlsx-at1_vs_epi-AT1_vs_All_Distal_Lung_Epithelial_Cells

Genes (865): TSC22D3, ZFAND5, AP2S1, CKLF, CTSD, HLA-DRB5, MDH1, SNX2, COL12A1, CD9, LYZ, MMP24OS, BAX, RPL17, CCNL1, RASSF7, SFTA2, FCER1G, LTA4H, UTRN, KTN1, PRKCZ, HLA-DQB1, AGER, HLA-E, CXCL2, DOK2, OLR1, PHLDA1, GYPC, RPL4, IFI16, VDAC1, HDDC2, PAIP2, SNRPD1, CISD2, VSIG4, PARD6B, CLTB, ALDH3B1, AHNAK, GJA1, MYL9, JAML, PDLIM2, IFI27L2, CYCS, COL4A2, ARL6IP1, PNRC1, FCGR2A, AP2M1, PEPD, SEMA5A, SDC1, ARHGEF26, ELOB, TRIR, PTPRF, MYH14, TSTD1, ABHD5, PLIN2, CTTN, SKAP2, TMEM160, REX1BD, HCLS1, NCEH1, SNX3, CASP1, ATP5PD, HSBP1L1, GRINA, UCP2, CTNNBIP1, F3, ID1, ITGB2, HLA-B, ANOS1, CFD, TFPI, GCA, ADAM17, GAS6, CTSB, ATP5MJ, MS4A7, POMP, GPX1, BTG3, RPS9, LAMP2, FAM89A, DYNC1H1, RBP4, UBE2D3, FCGR3A, SCNN1B, DRAP1, CES1, LSP1, ACOT7, LGALS9, CD52, STXBP2, ABCA1, SPTSSA, MYO1C, RHOBTB3, GTF2I, DNAJA1, RENBP, PHLDA3, PCOLCE2, XBP1, SH3BGRL, EPHX1, CCNI, SELENOF, CD74, ATP1A1, PPP1R15A, HNMT, HLA-DQA1, TUBA1B, NFATC3, SARAF, RRAS, KIF1C, CXADR, SLCO2B1, CSTB, SCEL, PGK1, GGTLC1, AZI2, ITGB1, CLU, SELENOM, CAPZA2, PCYOX1, TCN2, ATP6V0B, RARRES2, LPCAT1, PRSS8, CCT5, LAMB3, GPR65, LAPTM5, CTNNA1, SFTPD, AKR1A1, MAL2, CD83, MS4A4A, FXYD3, OTULINL, SRSF9, ARPC1B, PLD3, RSL1D1, NEBL, DUSP1, PDK4, SELENOH, PRR13, STMN1, AGRN, SPARC, BBLN, HOPX, MYDGF, AQP1, DPYSL2, HSPA1B, LAMB2, SLC16A3, SCD, DDIT4, CD14, WFDC2, ATOX1, ALOX5AP, SGK1, LAIR1, FLNA, NAGK, APOC1, HNRNPA0, CXCR4, TGFBR2, GMFG, CNN3, NPNT, DOCK8, VSIG2, ATP5MC3, HSPA8, EPCAM, NCF4, TPP1, KRT8, CAV1, SMIM26, PARP14, STARD7, SELENOK, FPR1, GLS, ARRB2, S100A14, COL4A4, CD86, TM4SF1, FOLR3, MOB1A, LPXN, SEC61B, LY96, BST2, MS4A6A, RNF130, EFNA1, CAPG, MYO6, NFKBIZ, ALDH2, SPINT2, CCDC107, EFEMP1, IGSF6, SFT2D1, IER5, HEXA, CST6, ANXA1, RPS27L, TMEM63B, KRT19, NCF2, CEBPB, EVI2B, C2, PILRA, PLSCR1, PLS3, SERP1, ATP5F1C, SCCPDH, HMGN2, TNFAIP2, ATP5F1E, OSTC, RND3, YWHAB, MSR1, NEXN, ATP5MC1, TCF7L2, MRPL33, PAM, HSPG2, NOP53, RGS19, RPS17, PDLIM1, NCKAP1L, UFD1, LST1, BEX3, EIF3K, ADGRF5, SELENOT, IER2, CD58, AIF1, ARHGAP18, SELENOP, KLK11, TREM1, MAP1LC3B, LCP1, ANXA3, CCN2, PKM, NFKBIA, SPOCK2, LIMCH1, NCKAP5, MANF, CYSTM1, TLE4, ATP5MF, MME, TFPT, QKI, HCK, SLC1A1, JPT1, PPA1, GLUL, GLDN, B3GNT5, CD44, GRN, CTSZ, PNPLA6, PLAUR, IRX2, PSMA7, EEF1B2, UBL3, C1QC, HSP90B1, ETS2, SAMHD1, F11R, RAB1A, ATP5F1B, TMBIM4, EMP3, AKR1C3, OAS1, ITPRID2, YPEL3, RTRAF, FLRT3, TNFRSF12A, SLA, TBXAS1, ANXA5, VEGFA, UGP2, SYNE2, FXYD5, TXNIP, DBI, MSLN, EVI2A, NICOL1, CMTM6, HCST, C3AR1, ABRACL, CYBRD1, TNFAIP3, CCDC85B, PRDX5, EIF3E, CCL20, CPM, THBS1, EDEM2, PYCARD, ACTN4, NANS, AFDN, CPE, TSC22D1, ATP5MC2, COL4A3, AQP4, TREM2, MRC1, GPCPD1, BSG, SLC40A1, MACROH2A1, CAPN2, CTNNB1, HNRNPC, RAB25, ADIRF, AXL, CD151, TLE5, H2AZ1, IRS2, RNASE1, CYP4B1, ZFP36L2, IGFBP7, NAMPT, ARPC3, VMO1, HLA-A, PABPC1, SQOR, ATP6V1G1, ATP6V0E1, ATP6V1B2, BTF3, RBMS3, VIM, GPNMB, CEACAM6, IL7R, N4BP1, MTLN, HSPA1A, HLA-DMA, CFL1, ATP5PF, TSPAN13, EPB41L5, DCXR, FBP1, ALCAM, ATP5MG, IDH1, PSMA4, ATP5MK, LDHB, FOS, HLA-C, RNF13, NEDD9, SRGN, RPS2, TES, ACER3, HLA-DMB, RTN4, ITLN2, TSLIG1, PON2, TRPV2, DECR1, CYBB, SCGB3A1, ATP6V0D1, PLXNB2, RASGEF1B, ATP6V1F, REXO2, EGR1, EIF5A, KCTD12, SLC11A1, IL18, SEPTIN11, RACK1, CTSH, EML4, UBE2L6, SLC7A7, SOAT1, FKBP1A, SPI1, ANPEP, DENND3, CLIC1, TIMP1, MFSD1, THEMIS2, SULT1A1, ABCG1, FN1, AGR3, CAPNS1, FARP1, ANKRD28, SFTPB, EZR, RAB7A, ARL4A, HLA-DPA1, CD164, RBP1, CTSL, CCND1, PFN1, AQP3, GGT1, IGFBP2, AKIRIN2, ABLIM1, FILIP1, SPTBN1, FABP5, SAMSN1, EHD1, FADS3, GSTO1, FSTL3, CRIP2, C1orf162, NRBF2, PSMA2, CXCL3, BID, PSMB8, GOLGA8B, MAP2, CXCL8, HPCAL1, CKB, SEM1, COTL1, TCEAL9, GSTP1, LYAR, CCDC88A, INHBA, GAPDH, TYROBP, NEDD4L, HERPUD1, RTKN2, HNRNPA1, RDX, NOP10, APP, SPG21, PSME2, CADM1, SMIM30, SH3BP5, CEBPD, SPRING1, RAB11FIP1, PECAM1, RAC2, ALDOA, GNAI2, STING1, GCHFR, NDNF, UBE2D1, FAM107B, PPIC, ENG, HLA-DRA, LITAF, SCPEP1, STK17A, CAVIN1, LY86, PLEKHJ1, DAB2, TNS1, TMED10, S100A10, RHOB, DST, GUSB, NBDY, ICAM1, SELENOW, TMOD3, POLR2L, CFLAR, CLEC4E, EIF4A1, ATP6AP1, KLF4, TNNC1, PLBD1, PLEK, SDF2L1, BCAP31, SESTD1, AKR1B1, CXCL16, IL1B, GNAQ, SLC39A8, MRPL14, TSPO, CHCHD10, CLDN4, MARCO, EHD2, VPS29, GPRC5A, MS4A15, UPP1, ELOC, CCL18, GPSM3, NMB, ARAP2, PERP, IFT57, RBM8A, DMKN, CLEC2B, UNC13D, LAP3, REL, ARHGAP5, MAP3K8, CLEC12A, FOLR1, FAM177A1, LMO7, PRELID1, CDH1, CD68, SOCS3, GRB2, NKX2-1, OSCAR, CCT8, SEMA3B, KRT7, ARPC2, DAPK2, S100A9, PPP2CB, BTG2, COL8A1, PFDN5, NIBAN2, CTSS, TMT1A, SLC3A2, ARRDC4, PLAAT4, LGALS1, CLDN18, HSPA5, NPM1, PYURF, ZEB2, CYP27A1, CREG1, CSTA, ARF6, PFDN2, ADISSP, JUNB, HEXB, SLC31A2, ACP5, MCOLN1, STMP1, PPFIBP1, ATP5ME, AKR1C2, CYBA, TYMP, ALOX5, SDCBP, TAGLN, APIP, MAP1LC3A, CUX1, LIPA, CDC37, THBD, HSPH1, TIMP3, ATP5IF1, CAVIN2, FUOM, H1-2, CAV2, CLIC5, ISG15, CTSE, PSAP, SPRYD7, SMCO4, SPTAN1, PAG1, MESD, HCFC1R1, ATP5PB, MYO1B, HLA-DPB1, BCAM, JUN, SERPINA1, CPVL, QSOX1, BTG1, RMDN3, S100A13, MGST1, ACTR2, CAP1, SLC34A2, CLEC7A, RNF149, TNFSF13B, IL32, C5AR1, SLC25A6, CARD16, GALNT5, KYNU, HLA-DRB1, ARHGDIB, SELENBP1, ZFP36, GLA, UQCRH, LLGL2, ATP5F1A, CFL2, CGNL1, GPX3, SBDS, CGN, UBB, PAPSS2, M6PR, MNDA, LSM6, PSMB3, TACSTD2, MMP19, PLLP, BHLHE41, OSTF1, S100A8, CD53, SERPING1, SPN, GPD1, BLVRB, GLIPR1, ANKRD29, LAMA3, WFS1, NPC2, SNX10, C1QB, TGM2, ZYX, PEG10, VASP, ETHE1, SFTPC, ITGB6, MGST2, EFHD2, LIPH, BTF3L4, CD47, NCF1, CCN1, WNK1, CD37, MPHOSPH6, PTPN1, ATP11A, CITED2, SH3BGRL3, GLIPR2, C1orf198, WWC2, DHCR24, FERMT3, MTPN, PPT1, PEBP4, DLC1, SAT1, PPIB, LRP1, ID2, ABCA7, UXS1, CAPZA1, ATP5PO, LPL, GKN2, DSTN, NAPSA, GPM6A, PGD, IFI30, TWF2, COPS9, RETN, HPGD, TNFSF10, FCGR1A, LACTB, FKBP5, TRA2B, LRPAP1, C1orf116, RGS10, MGAT1, ITGA3, TMEM245, PLAC8, ALDH1A1, RAB5IF, PTPRC, RNASET2, SCNN1A, TMEM125, EIF4EBP1, PDIA4, NCOR2, ANKRD1, LDHA, SPINT1, CYTIP, ACSL1, MCL1, TOMM40, HSD17B6, CLIC3, FPR2, TJP1, KRT18, PPARG, ENY2, EPS8L2, PSMB9, MT2A, CD55, SOD2, DMAC1, GLRX, GIPC1, EMP2, SUSD2, ALDH3A2, C19orf33, LEPROTL1, ATP5F1D, C1QA, DEFB1, SYNPO, APLP2, OASL, PPP1R2, BLOC1S2, MGLL, CTSC, SLC25A5, LMO3, TFRC, MCEMP1, CRYAB, ERP44, FABP4, CLDN7, PDPN, IFI6, FCGRT, NDRG1, FMO2, RABAC1, RAB5C, CD163, PLEKHA1, PTPN6, ICAM2, FGR, MAGI3, BCL2A1, DHRS7, PLXDC2, SELENOS
Column: NIHMS1988776-supplement-Table_S1.xlsx-at1_vs_all-AT1_vs_All_Lung_Cells

Genes (49): LIMCH1, ANXA3, CLDN18, CST6, TACSTD2, AQP4, SPOCK2, SLC39A8, SFTA2, VEGFA, CLIC5, ATP5F1E, CYP4B1, ANKRD29, KRT19, KRT18, SELENOW, ANKRD1, RTKN2, EMP2, KRT7, CEACAM6, KRT8, FOLR1, IGFBP7, TNNC1, AGER, CLIC3, MSLN, RNASE1, ADIRF, SUSD2, PEBP4, SEMA3B, GPRC5A, CADM1, CD55, EPCAM, SCEL, HOPX, TSPAN13, LMO7, FXYD3, CAV2, CAV1, C19orf33, GGTLC1, BEX3, MYL9
Column: NIHMS1988776-supplement-Table_S1.xlsx-AT1_gene_signatures-AT1_vs_All

Genes (50): IL32, ANKRD1, CD151, SCEL, CAV2, MYL9, SELENOW, WFS1, ADIRF, ANKRD29, RGCC, TSPAN13, GGTLC1, S100A10, ATP5F1E, AGER, CLDN18, MSLN, S100A4, CLIC5, C19orf33, CEACAM6, CLIC3, DST, KRT7, ATP5MG, RTKN2, CD55, VEGFA, HOPX, SLC39A8, CST6, CAV1, SEMA3B, ANXA3, APOE, GAS6, SPOCK2, CYP4B1, RAB11FIP1, TIMP3, IGFBP7, EMP2, AQP4, ELOB, LMO7, TNNC1, AHNAK, ATP5MK, GPRC5A
Column: NIHMS1988776-supplement-Table_S1.xlsx-AT1_gene_signatures-AT1_vs_Epi

Genes (49): LGALS1, PLAC8, CST6, CYP4B1, GGTLC1, ATP5F1E, MSLN, ANOS1, LMO7, CAV2, GAS6, IL32, TNNC1, APOE, AHNAK, KRT7, CLIC5, CD55, RTKN2, VEGFA, CAV1, GPRC5A, SPOCK2, RAB11FIP1, CRIP2, RGCC, SELENOW, IGFBP7, ANXA3, MYL9, CEACAM6, ANKRD1, CLIC3, S100A10, DST, SCEL, SEMA3B, WFS1, S100A4, C19orf33, ADIRF, TSPAN13, TACSTD2, IFI27, ANXA2, ANKRD29, TIMP3, EMP2, AGER
Column: NIHMS1988776-supplement-Table_S1.xlsx-AT1_gene_signatures-AT1_vs_AT2

Genes (363): TACC2, TMEM45A, CAPS, PEBP4, MUC1, KRT19, HACD1, DLC1, CXCL1, EPS8, TAOK3, RUVBL2, TMEM243, DBI, FXYD3, DYNLL1, MID1IP1, CIMAP1B, ZDHHC3, CAV1, HSD17B6, MMP7, MALL, TSPAN8, IFI27, SAT1, AQP5, C2, PON2, ASPH, BTG1, JAK1, AREG, CYBA, AGR3, IGFBP7, SFTPD, SDC4, ODF2L, RGS16, MVP, ZNF385B, AKAP13, IFITM2, MSN, ADI1, PLAAT4, C11orf96, PEBP1, ID1, PERP, LCN2, MUC15, TMEM125, PLAC8, MSMO1, C3, CADM1, GSTA1, ITGB6, SARAF, SNX30, SCGB3A1, CXCL2, ATP1A1, TFPI, C1orf21, ALCAM, RAB27A, S100A4, S100A14, TIMP1, LAMP3, SLC39A8, ALDH1A1, S100P, CFH, ESAM, ETV1, ETS2, GKN2, HHIP, LGMN, TTN, KRT7, FAM177A1, IFITM3, SLC25A4, SOD1, MLPH, CSF3R, BNIP3L, SLC44A4, TUBA1C, BRI3, CEBPD, SLC6A14, LPCAT1, LDHB, CEACAM6, CPM, TMEM97, ERP29, CLDN18, SPTSSA, SLC34A2, TXNIP, TKT, TMEM41A, CETN2, AK1, CACNA2D2, CP, CIMIP1, MGST1, APP, TMEM41B, AKR1C3, CHP1, DNAJB9, DDIT4, CRTAC1, TRIB1, CD55, CRIP1, SMAGP, LGALS1, FADS1, CEBPA, IGFBP2, LDLR, IFI6, ANXA1, SYNE2, F3, CPB2, LDHA, ABCA3, SOCS3, SRI, PMM1, KLK11, HLA-DQB1, PCBD1, TMEM123, TIPARP, HMGB3, LY6E, CIMAP3, ATP6V0E1, NPC2, TMEM87A, AQP1, PSCA, AMD1, AKR1C1, SERPINF1, HOPX, MYL9, RHOBTB3, CFAP276, HMGN3, SOD2, MAOA, MDK, CHST9, AKAP9, MPST, KIF22, AGPAT2, CXCL8, CA2, POLR2C, CD24, CFAP144, GDF15, HLA-DPA1, SELENBP1, CD36, LPL, PHLDA2, GOLT1A, GSPT1, AQP3, BTG3, MTRR, CYP4B1, ANXA2, PKM, HMGCS1, MSMB, MGP, FLRT3, PLD3, ACAT2, ADGRF5, LYZ, MRPS31, ARPC2, FGGY, PLA2G1B, SOX4, KIF9, SPMIP6, INSIG1, CD44, FDPS, SFTPC, GSTA4, MPZL2, MTUS1, C19orf33, CTSH, AGER, RNF145, C4BPA, CD302, TMEM59, GSN, CAT, HLA-DPB1, NAPSA, SULT2B1, CLU, HSD17B4, SLC22A31, SPATS2L, IFT27, SDR16C5, HNMT, NUPR1, TNFRSF1A, MARCKS, TFF3, ST3GAL5, PDE4D, MRPL14, NRGN, ZFP36, DUOXA1, DUSP6, WFDC2, ERG28, SLC27A3, ELAPOR2, RAB11FIP1, ASRGL1, P3H2, DHRS7, ALDH3B1, UNC93B1, RHOBTB2, RNASE1, WSB1, SNX25, TUBA1A, IFT25, SFTPB, GLUL, SERPINA1, NUCB2, ATP11A, JUND, PGC, NUDT16, H2AJ, TMT1A, QDPR, EBP, CDK2AP2, RASGRF1, ALPL, DESI2, IK, CLDN3, ID4, NNMT, SPAG16, RPL23, FMO2, SAA1, GALE, FNIP2, LGALSL, TACC1, TSPAN1, TOP1, PLIN2, IDI1, SSR3, SFTPA1, CAV2, VEPH1, C1QB, MACROD2, PSENEN, BPIFB1, ANXA3, TSPAN6, PTPN1, WIF1, CREG1, MORN2, NKX2-1, NAMPT, PLPP2, FASN, HES4, MTHFS, ACSL4, CKS2, DCXR, HES1, TMC5, RACK1, ALOX15B, SFTPA2, AHNAK, MPC2, SCD, CXCL17, CITED2, ACSL1, TCIM, SFTA2, ERRFI1, MFSD2A, PID1, DMBT1, CIB1, PTP4A1, SERPINF2, PNRC1, SOD3, ETV5, SLC25A5, CRIP2, FMO5, ENO1, CHI3L2, SCGB1A1, PTPN13, KCNJ15, NFKBIA, MS4A8, BLVRB, RND3, SPAG9, PAPSS1, CHI3L1, TACSTD2, PARM1, SFN, TANC2, MBIP, DRAM1, C16orf89, LRRK2, CAPN2, SELENOP, RGCC, FABP5, SECISBP2L
Column: NIHMS1988776-supplement-Table_S1.xlsx-at2_vs_epi-AT2_vs_All_Distal_Lung_Epithelial_Cells

Genes (911): RPS4X, NCF1, CHI3L2, CNN3, ATP5F1B, FHL1, WFDC2, PSMA4, FAM89A, SLFN11, ALPL, IFI16, ATP5MC3, CD37, TCIM, BLVRB, SNX30, C11orf96, GSTK1, C1QB, PNPLA6, ENG, GCHFR, YWHAH, CA2, RBPJ, RTN3, GSTO1, NCEH1, AIF1, RPL18, HLA-B, OASL, TMSB10, SFN, JAK1, SNX10, MECOM, CSTA, HNMT, SLC31A2, ARL4A, PLBD1, HLA-DMA, MAOA, HLA-F, SELENOP, PIGR, TFRC, AKR1B1, TBXAS1, DYNLL1, DDIT4, PHLDA2, PSMB3, PFN1, H2AZ1, RGS16, PTPN1, APP, FXYD3, CCDC88A, M6PR, PSMD7, ARF6, MCOLN1, GAPDH, IFT25, WIF1, ACVRL1, LMO3, TMC5, SLCO2B1, TMSB4X, GKN2, CSTB, KCNMA1, MFSD1, TMEM97, TMEM243, RHBDD2, ACAT2, NRGN, RPL24, NFIX, CDK2AP2, DSTN, KYNU, ALDH1A1, DCXR, AKIRIN2, EVI2B, FEZ2, AVPI1, TIMP1, LCP1, CTSC, ZYX, MVD, CTNNB1, ADAMTSL4, PAK2, NIBAN2, AGPAT2, CASP1, MSMO1, BTG3, OSTF1, ACOT7, S100A10, BBLN, LY96, RAB5IF, EBPL, RHOBTB2, CCDC57, LEPROTL1, PRKAR1A, PDCL, REX1BD, HLA-DRB5, TACSTD2, CXCL16, PLAUR, MARCO, DRAM2, RPS27L, SVIL, DNASE2, CPM, SMIM22, AP2M1, DST, CERS2, FMO5, ELF3, STARD10, ERP44, IRX3, LAPTM5, PSAP, BNIP2, DUOXA1, S100A9, GPX1, CXCL17, MYADM, CXADR, RHOA, SDC4, MBIP, BHLHE41, ATOX1, KRT10, RPL23, LSM6, AZGP1, SELENOT, CES1, KLF2, ABCA3, LGALS3BP, CCL18, HYI, MT2A, TUBA1B, TRPV2, AK1, PTPN13, CAP1, CXCL2, ATP6V1F, TMEM50A, PAG1, MYO1B, SNX25, RASGEF1B, AKR1C2, TNFSF12, GNAI2, NPC2, SUPT4H1, STXBP2, ERLEC1, RPL5, BAX, EPDR1, UBE2D1, HLA-DRB1, DBI, EMP3, SLA, CHI3L1, GPRC5A, FBP1, SLC15A3, PLSCR1, RAC1, RBP4, DEFB1, ANXA2, LRRFIP1, FLRT3, DDT, MTRR, SNX6, HMOX1, NFKBIA, NCOA7, TM4SF1, CAPZB, FCGR1A, MAL2, FGR, PDE4D, WSB1, LAMP1, VASP, STEAP4, RNF149, PLEK, POMP, SH3BGRL3, MYL6, MICOS10, TCF7L2, NCK1, CDC42, DOK2, CNPY3, NCF4, MTHFS, ZDHHC3, FADS1, TMEM41B, HLA-DPA1, SNX2, CDC37, SEPTIN7, VIM, MGST2, SEC61G, PECAM1, FKBP5, GSN, HOPX, IFI27L2, TMEM59, F3, TFPI, TUBB, SCCPDH, CD163, TCN2, POLR2C, PTPN6, TRIB1, FKBP1A, AKAP13, FN1, MPZL2, CD81, COTL1, SOD1, PRDX2, AQP1, IGFBP2, MCEMP1, BID, TRIM22, IFIT3, CD83, HCST, MTPN, C19orf33, LAMP3, CORO1C, ARRB2, AMIGO2, HPGD, LSP1, APOE, C3, CYB5A, FERMT3, HMGCS1, SERP1, FOLR1, MRC1, RNF130, TGFB1, VSIG4, ENPP4, CXCL8, HACD1, SLPI, GSTA4, MLPH, ARPC1B, CYP27A1, LTA4H, NEDD4L, GCA, GLIPR2, PLIN2, PGC, ACTR2, SLC22A31, C1orf162, TM7SF2, ISG15, PHLDA3, COLGALT1, HLA-C, PRR13, LGALS1, PKM, TPM3, SECISBP2L, CYRIB, TMEM141, TSPO, AQP4, VPS29, NOP10, ZNF706, ATP6AP1, GOLT1A, CAPZA1, IFI27, CD74, TXN, ANXA5, FCGR2A, CFL1, HHIP, MFSD2A, S100A11, S100A8, LYZ, HACD4, CD300LF, CALM1, WWC3, EZR, IAH1, BLOC1S2, VEPH1, VWA1, TACC2, TPM4, PON3, NMB, CLDN4, ABRACL, LPCAT1, IFI6, SERPING1, SH3BGRL, IFITM3, MS4A6A, AKR1A1, HADHB, TSPAN13, PILRA, CYTIP, LITAF, SPN, LGALS9, LEPROT, MALL, ACSL4, PHACTR1, FABP4, DRAP1, MS4A7, SELENBP1, CLEC12A, ALDH2, HSP90B1, KRT18, DDAH2, OLR1, MUC1, SOAT1, LAMTOR2, CST3, RNF145, ALOX5AP, STX11, LGALSL, GPCPD1, SPINT2, DNAJB6, SPI1, CACNA2D2, BEX2, S1PR4, SERPINB6, B2M, MGST1, RPL6, LMO7, CD36, SQLE, MYL12A, COBLL1, SUMO3, VMO1, PGK1, APOC1, CLIC1, SH3YL1, HSP90AA1, IL1B, TSPAN3, TIMP2, TOP1, FCGR3A, NNMT, HLA-DQA1, LRRK2, GLRX, LAPTM4B, KCNJ15, RPL36A, SH3GLB1, DLC1, LAP3, KLF4, GLIPR1, GUSB, SCGB1A1, IFI35, CD58, PSMG2, HEXB, FTH1, CFD, CRB3, WDR1, HCK, SPNS1, GLUL, SRGN, IL7R, MMP19, GTF3A, FASN, C16orf89, CLIC3, EEF2, PRDX5, TGFBI, RAB25, CKS2, ANK3, APIP, IFITM2, SGMS2, TSTD1, RGS19, DNAJA1, HLA-E, CRTAC1, MPST, PCBD1, ATP1B1, TMPRSS2, ICAM1, MME, TXNIP, YAP1, CTSL, NDUFB5, SERPINF2, FUOM, ACTN1, SPTSSA, TPD52, RASGRF1, MARCHF1, CKB, ARHGDIB, PSMB9, MTUS1, TALDO1, FOLR3, LY86, REEP5, SH3BP5, C1QA, GAA, UPP1, LSR, RPLP0, TPP1, VAMP8, THEMIS2, PEPD, PPA1, NAPSA, CTSZ, RAB31, SOD3, KLF5, ATP1A1, ELOB, PMM1, HCLS1, FGGY, MDH1, SARAF, LRPAP1, CHCHD10, FCER1G, HSD17B11, GPR65, CSF3R, PSME1, CAPZA2, TYMP, PDK4, LST1, HLA-DMB, NECAP2, BCAP31, UCP2, MMAB, TBCB, NDUFA1, AREG, ZFP36, TAGLN2, ATP5F1C, AXL, JAML, LPL, SELPLG, SLC25A4, P3H2, SMCO4, ETV5, VDAC1, STOM, IFIT2, EGR1, HLA-DRA, RAB27A, ACTR3, BEX3, CCPG1, CYBA, IFNGR1, SFTA2, HSBP1L1, ACP5, THBS1, PRKCI, FPR1, LPXN, ACER3, ALOX15B, CD164, SNX3, TUBB6, SLC3A2, FILIP1, RNH1, TPPP3, CPE, UBE2L6, RNASET2, YWHAB, JPT1, DOCK8, HLA-DPB1, HTATIP2, HSPA1A, ST3GAL5, EBP, GLA, ATP6V0D1, ITGB2, RASSF7, JUND, DESI2, BST2, SLC25A5, ARRDC4, ELAPOR2, NENF, MRPL14, AGR3, PTPMT1, RAB5C, SFTPC, HLA-A, IFNGR2, ABCG1, PTP4A1, SFTPD, TSLIG1, C12orf57, TMED10, UBE2E2, DDAH1, SLC16A3, CD68, ARHGAP18, MOB1A, CLDN7, SDCBP, GBP1, KIF22, CD52, PPARG, TRIM38, PARD6B, UGP2, UBE2L3, RNF13, MX1, CEBPB, EDEM2, EVI2A, NUP214, C5AR1, CD86, PPIC, HCAR2, C1QC, PLXDC2, RNF213, IL3RA, MS4A4A, AZI2, CDS1, KRT8, RETN, ALDOA, TWF2, YBX1, C3AR1, RACK1, FDPS, PAPSS1, IRS2, FNIP2, LAIR1, IFI30, GADD45G, RAP1B, IGSF6, LIPA, AKR1C3, CADM1, RHOG, SFTPB, ADRM1, NKX2-1, SFTPA2, PRSS8, AHNAK, CCT5, FCGRT, CTSA, C1orf21, CLEC7A, IRF8, KRT7, CTSH, NQO2, UNC93B1, MGLL, PON2, EPHX1, MSR1, ERG28, SCPEP1, CD53, RMDN3, VAT1, ETV1, GRN, GRINA, SLC11A1, RBPMS, HSD17B6, CLEC2B, CLDN18, CTSD, PHLDA1, FKBP15, ATP6V0B, TGOLN2, LAMP2, EFNA1, KRT19, STMN1, FOSB, NAA20, TLN1, PARM1, PEG10, DMBT1, PTPRC, CTSS, TAX1BP1, ALOX5, TMEM125, ICAM2, BSG, CCDC85B, ATP6V1B2, RPS12, ABHD5, CKLF, LY6E, MAP3K13, ID1, FLNA, ITM2B, TFPT, TMEM245, SLC7A7, INSIG1, ADI1, MIS18BP1, EPSTI1, ANXA11, CYBB, RAB7A, SFT2D1, RAC2, KRTCAP3, SLC34A2, EFHD2, PPT1, VAMP5, CAPG, FPR2, PGD, GPSM3, S100A14, CLEC4E, SSB, TREM2, PLA2G1B, SUSD2, GPD1, SP100, DRAM1, ERRFI1, UBASH3B, HBEGF, B3GNT5, MYH9, LYAR, GALE, AQP3, CD99, S100A4, POLR2L, NCKAP1L, SAMD9L, CPB2, CPVL, SMS, RENBP, SMAGP, UBB, ADAM17, LIMCH1, LACTB, NTN4, TNFSF13B, RGCC, TMEM87A, CXCL5, SAMSN1, ASPH, IFT57, PID1, CTSB, GBP2, LGMN, TNFRSF12A, KCTD12, SKAP2, SAMHD1, PCOLCE2, GLDN, ZEB2, OAS1, TYROBP, RND3, GRB2, BLOC1S1, LDLR, GMFG, RPS6, H2AJ, GYPC, SPARC, CCL20, OPN3, MGST3, LGALS3, MACROD2, TMEM41A, EPCAM, SYNE1, ATP11A, CIAO2A, DHCR24, C4BPA, NAGK, CARD16, GPR160, CXCR4, TMBIM1, FXYD5, LRP1, ITGB6, HLA-DQB1, NICOL1, SCGB3A2, NANS, ANXA1, ANPEP, TGM2, INHBA, SPAG9, PSME2, TREM1, ARPC5, ARPC3, MNDA, SLC6A14, CFI, SPATS2L, MACROH2A1, DAB2, SLC39A8, TNFAIP2, GPNMB, THBD, MID1IP1, NCF2, ATP1B3, GM2A, SDR16C5, CXCL3, PYCARD, BCL2A1, ASL, ZFP36L2, HEXA, GIMAP4, TTN, ACTB, MPP1, AP2S1, EPS8, DHCR7, SFTPA1, RNASE1, FAM177A1, ID4, CHMP5, ADIRF, ZNF385B, EIF4EBP1, PEBP4, AGR2, EMP2, SEPTIN11, GNB2, DUOX1, ARL6IP1, DECR1, ADISSP, SLC35E3, MVP, ATP6AP2, ARFGEF3, MAFB, MGAT1, DUSP6, TSC22D1, SDC1, ADGRF5, SOCS3, RGS10, IDI1, CEBPD, LILRB3, C2, PRDX1, CD14, IGFBP7, CRIP1, OSCAR, GPX3, PARVG, RTN4, PSMA7, PSMB8, DMKN, EVL
Column: NIHMS1988776-supplement-Table_S1.xlsx-at2_vs_all-AT2_vs_All_Lung_Cells

Paper: PMC11147407 (part 1 of 3)
